Gene lists read by software from the paper's tables and supplementary files (Rummagene). Names were converted to human gene symbols, whatever the organism studied; row order is not kept.

Genes (20): ALOX5, BPIFB1, C1orf162, CARD16, CCL24, CSTA, CTSK, FPR1, GCA, GYPC, IFI27, MT1X, NCF2, PDK4, RGS1, RHOG, SLC7A7, SNX10, TREM1, VSIG4
Column: 40246_2024_638_MOESM1_ESM.docx-0-Detection_difference

Genes (43): AKR1C2, AKR1C3, C1QA, C1QB, C1QC, C1orf162, CCL2, CD163, CD302, CHIT1, CIRBP, CITED2, CLEC7A, COXFA4L3, CRIP1, CRTAP, CTSK, EIF3F, EIF3H, EMP1, EMP3, EZR, FN1, GLDN, GLUL, GPX3, HCLS1, LGMN, LILRB4, MCOLN1, MMP9, MT1X, PDK4, PGD, PLA2G7, RGCC, RGS1, S100A10, SLC7A7, TBXAS1, TKT, TXNIP, VSIG4
Column: 40246_2024_638_MOESM1_ESM.docx-1-Hybrid_non-informative

Genes (415): ABCA13, ABCA3, ABCG1, ABHD5, ACE, ACKR1, ACSL1, ACVRL1, ADAM28, ADGRF5, ADH1B, ADIRF, ADRB2, AGER, AGR2, AGRP, AGTPBP1, AKAP14, ALDH1A3, ALDH3A1, ALOX15, AMIGO2, AMOTL2, ANKFN1, ANKRD44, ANKRD66, ANKUB1, ANXA3, APOBEC4, AQP5, ARHGAP31, ARHGAP6, ARMC3, ARRB1, ASRGL1, ATP8A1, BACE2, BCAS1, BLVRB, BMPR2, BNIP3L, BPIFA1, C11orf16, C11orf97, C1orf198, C22orf15, C6, C6orf118, CA2, CACNA2D2, CALCRL, CAPS, CAPSL, CAV1, CAV2, CCDC17, CCDC33, CCDC60, CCDC74A, CCDC74B, CCDC78, CCDC80, CCL7, CCNA1, CCND2, CCND3, CCNO, CCRL2, CD164L2, CD24, CD300LF, CD302, CD36, CD38, CDH5, CDHR4, CDKL2, CDKN2A, CDKN2D, CENPM, CFAP100, CFAP126, CFAP144, CFAP157, CFAP161, CFAP263, CFAP276, CFAP43, CFAP46, CFAP52, CFAP65, CFAP73, CFAP77, CFAP90, CFAP95, CFB, CFH, CFI, CHIT1, CHPT1, CHST9, CIBAR2, CIMAP3, CIMIP1, CITED2, CLDN1, CLDN18, CLDN5, CLEC12A, CLEC14A, CLEC4E, CLEC7A, CLIC3, CLIC5, CLIC6, CLU, CLXN, COL14A1, COL1A1, COL1A2, COL3A1, COL6A3, COXFA4L3, CP, CPNE2, CRABP2, CRTAC1, CSF3R, CTSE, CTSW, CXCL12, CXCL14, CXCL6, CYP2F1, DENND3, DERL3, DLC1, DNAAF1, DNAAF3, DNAAF6, DNAH12, DNAH2, DNAH3, DNAH9, DNAI1, DNAI2, DNAJB13, DOCK4, DOCK9, DOK2, DPEP2, DRC1, DRC7, DUSP14, DYDC2, ECHDC3, ECT2L, EDNRB, EFCAB10, EFHC2, EGFL7, EMP2, ENKUR, EPAS1, EPB41L5, ERICH3, ESAM, ETV1, FAM107A, FAM216B, FAM81B, FAM89A, FANK1, FBLN2, FBXO32, FCGR3A, FCN3, FFAR4, FHL2, FKBP11, FMO5, FPR2, FRMPD2, FRY, FXYD6, GAB2, GABARAPL1, GAS2L2, GBP4, GDF15, GEM, GGT5, GLDN, GMFG, GNLY, GOLM1, GPC3, GPD1L, GPX3, GSTA1, HAS1, HBA2, HEY1, HHIP, HHLA2, HIP1, HMGB3, HMGCS1, HOATZ, HOPX, HPCAL1, HPGD, HSD17B6, HYAL2, ICAM2, ID1, IFIT2, IFIT3, IFNGR1, IGF1, IGFBP2, IL33R, INPP5K, ITGB4, JAML, JDP2, KCNN3, KCNN4, KCTD1, KIAA0040, KIAA2012, KIF1C, KLF11, KLRB1, KLRD1, KRT15, KRT17, KRT19, KRT5, LAMP3, LCN2, LGALS7, LGALS7B, LIFR, LILRA2, LILRA5, LIMCH1, LIMS2, LMO7, LRRC26, LRRC43, LRRC46, LRRC74B, LRRIQ1, LRRK2, LY6D, MACF1, MAOA, MAP3K19, MDH1B, MDK, MID1IP1, MME, MMP2, MMP7, MMP9, MORN5, MRPL54, MS4A8, MSMB, MSMO1, MSN, MT1G, MUC12, MUC16, MUC4, MUC5B, MYLIP, MZB1, NEBL, NHERF2, NINJ2, NKG7, NPNT, NRGN, OASL, OCLN, ODAD1, OPN3, OTUD1, P3H2, PAG1, PAK4, PAPSS2, PCOLCE2, PDLIM4, PEBP4, PHACTR1, PHACTR2, PILRA, PIM2, PIP5K1B, PLA2G1B, PLA2G2A, PLA2G7, PLEKHA1, PLEKHS1, PLPP2, POSTN, PPARG, PPFIBP1, PPP1R42, PPP2R5A, PRAM1, PREX1, PRF1, PRKCE, PRKCZ, PROM1, PRUNE2, PTPRB, PTPRM, PTPRT, QKI, RAB11FIP1, RAMP1, RAMP2, RAMP3, RAPGEF5, RARRES1, RBMS2, RCSD1, RIBC2, RNF144B, RRAS, RSPH1, RSPH14, RSPH4A, S100A2, S1PR1, SAA2, SCAI, SELPLG, SERPINF1, SFTA2, SFTPD, SH3BP5, SIRPB1, SIX1, SLC27A3, SLC39A8, SLC40A1, SLC44A4, SLC6A4, SMAD7, SNTN, SPAG17, SPAG6, SPATA4, SPEF1, SPMIP6, SPN, SPOCK2, SPRYD7, SPTBN1, SSH2, SSR4, ST6GAL1, ST6GALNAC1, STAC, STMND1, STOML3, STOX1, STX11, SULT1A1, SULT2B1, SYT8, TAMALIN, TBXAS1, TEKT1, TFF3, TFPI, TGFBI, THY1, TIMP3, TJP1, TMEM100, TMEM45A, TMPRSS4, TNC, TNFSF12, TNNC1, TNS1, TP73, TPBG, TRPV4, TSPAN1, TSPAN12, TSPAN19, TSPAN7, TTC29, TUBA4B, UBASH3B, UNC13B, UPK3B, VEPH1, VIPR1, VSIG2, VWA3B, WDR38, WWC2, WWC3, ZBBX, ZMYND10, ZNF385B
Column: 40246_2024_638_MOESM1_ESM.docx-2-Bayesian_informative

Genes (435): ABCA13, ABCA3, ABCG1, ABHD5, ACE, ACKR1, ACSL1, ACVRL1, ADAM28, ADGRF5, ADH1B, ADIRF, ADRB2, AGER, AGR2, AGRP, AGTPBP1, AKAP14, ALDH1A3, ALDH3A1, ALOX15, ALOX5, AMIGO2, AMOTL2, ANKFN1, ANKRD44, ANKRD66, ANKUB1, ANXA3, APOBEC4, AQP5, ARHGAP31, ARHGAP6, ARMC3, ARRB1, ASRGL1, ATP8A1, BACE2, BCAS1, BLVRB, BMPR2, BNIP3L, BPIFA1, BPIFB1, C11orf16, C11orf97, C1orf162, C1orf198, C22orf15, C6, C6orf118, CA2, CACNA2D2, CALCRL, CAPS, CAPSL, CARD16, CAV1, CAV2, CCDC17, CCDC33, CCDC60, CCDC74A, CCDC74B, CCDC78, CCDC80, CCL24, CCL7, CCNA1, CCND2, CCND3, CCNO, CCRL2, CD164L2, CD24, CD300LF, CD302, CD36, CD38, CDH5, CDHR4, CDKL2, CDKN2A, CDKN2D, CENPM, CFAP100, CFAP126, CFAP144, CFAP157, CFAP161, CFAP263, CFAP276, CFAP43, CFAP46, CFAP52, CFAP65, CFAP73, CFAP77, CFAP90, CFAP95, CFB, CFH, CFI, CHIT1, CHPT1, CHST9, CIBAR2, CIMAP3, CIMIP1, CITED2, CLDN1, CLDN18, CLDN5, CLEC12A, CLEC14A, CLEC4E, CLEC7A, CLIC3, CLIC5, CLIC6, CLU, CLXN, COL14A1, COL1A1, COL1A2, COL3A1, COL6A3, COXFA4L3, CP, CPNE2, CRABP2, CRTAC1, CSF3R, CSTA, CTSE, CTSK, CTSW, CXCL12, CXCL14, CXCL6, CYP2F1, DENND3, DERL3, DLC1, DNAAF1, DNAAF3, DNAAF6, DNAH12, DNAH2, DNAH3, DNAH9, DNAI1, DNAI2, DNAJB13, DOCK4, DOCK9, DOK2, DPEP2, DRC1, DRC7, DUSP14, DYDC2, ECHDC3, ECT2L, EDNRB, EFCAB10, EFHC2, EGFL7, EMP2, ENKUR, EPAS1, EPB41L5, ERICH3, ESAM, ETV1, FAM107A, FAM216B, FAM81B, FAM89A, FANK1, FBLN2, FBXO32, FCGR3A, FCN3, FFAR4, FHL2, FKBP11, FMO5, FPR1, FPR2, FRMPD2, FRY, FXYD6, GAB2, GABARAPL1, GAS2L2, GBP4, GCA, GDF15, GEM, GGT5, GLDN, GMFG, GNLY, GOLM1, GPC3, GPD1L, GPX3, GSTA1, GYPC, HAS1, HBA2, HEY1, HHIP, HHLA2, HIP1, HMGB3, HMGCS1, HOATZ, HOPX, HPCAL1, HPGD, HSD17B6, HYAL2, ICAM2, ID1, IFI27, IFIT2, IFIT3, IFNGR1, IGF1, IGFBP2, IL33R, INPP5K, ITGB4, JAML, JDP2, KCNN3, KCNN4, KCTD1, KIAA0040, KIAA2012, KIF1C, KLF11, KLRB1, KLRD1, KRT15, KRT17, KRT19, KRT5, LAMP3, LCN2, LGALS7, LGALS7B, LIFR, LILRA2, LILRA5, LIMCH1, LIMS2, LMO7, LRRC26, LRRC43, LRRC46, LRRC74B, LRRIQ1, LRRK2, LY6D, MACF1, MAOA, MAP3K19, MDH1B, MDK, MID1IP1, MME, MMP2, MMP7, MMP9, MORN5, MRPL54, MS4A8, MSMB, MSMO1, MSN, MT1G, MT1X, MUC12, MUC16, MUC4, MUC5B, MYLIP, MZB1, NCF2, NEBL, NHERF2, NINJ2, NKG7, NPNT, NRGN, OASL, OCLN, ODAD1, OPN3, OTUD1, P3H2, PAG1, PAK4, PAPSS2, PCOLCE2, PDK4, PDLIM4, PEBP4, PHACTR1, PHACTR2, PILRA, PIM2, PIP5K1B, PLA2G1B, PLA2G2A, PLA2G7, PLEKHA1, PLEKHS1, PLPP2, POSTN, PPARG, PPFIBP1, PPP1R42, PPP2R5A, PRAM1, PREX1, PRF1, PRKCE, PRKCZ, PROM1, PRUNE2, PTPRB, PTPRM, PTPRT, QKI, RAB11FIP1, RAMP1, RAMP2, RAMP3, RAPGEF5, RARRES1, RBMS2, RCSD1, RGS1, RHOG, RIBC2, RNF144B, RRAS, RSPH1, RSPH14, RSPH4A, S100A2, S1PR1, SAA2, SCAI, SELPLG, SERPINF1, SFTA2, SFTPD, SH3BP5, SIRPB1, SIX1, SLC27A3, SLC39A8, SLC40A1, SLC44A4, SLC6A4, SLC7A7, SMAD7, SNTN, SNX10, SPAG17, SPAG6, SPATA4, SPEF1, SPMIP6, SPN, SPOCK2, SPRYD7, SPTBN1, SSH2, SSR4, ST6GAL1, ST6GALNAC1, STAC, STMND1, STOML3, STOX1, STX11, SULT1A1, SULT2B1, SYT8, TAMALIN, TBXAS1, TEKT1, TFF3, TFPI, TGFBI, THY1, TIMP3, TJP1, TMEM100, TMEM45A, TMPRSS4, TNC, TNFSF12, TNNC1, TNS1, TP73, TPBG, TREM1, TRPV4, TSPAN1, TSPAN12, TSPAN19, TSPAN7, TTC29, TUBA4B, UBASH3B, UNC13B, UPK3B, VEPH1, VIPR1, VSIG2, VSIG4, VWA3B, WDR38, WWC2, WWC3, ZBBX, ZMYND10, ZNF385B
Column: 40246_2024_638_MOESM1_ESM.docx-3-Hybrid_informative

Paper: PMC11575015
